Source: Rummagene, which extracts columns of genes from supplementary tables. Genes are given as human symbols even where the study used another organism, and not in the table's order.

Genes (33): ATP6V1C1, COX7A1, DNM1, GSN, HIBADH, HK2, HSD17B8, HSPD1, IMMT, KIF5B, MGAM, MUTYH, NDUFB10, NDUFS1, NIPSNAP1, PGD, PKM, RPL10, RPL10A, RPL13, RPL15, RPL18, RPL23, RPL27A, RPS16, RPS3, RPS3A, RPSA, SDHB, SNAP25, SOD2, SUCLA2, TPI1
Column: 13071_2015_Article_1016.pdf-7-Unnamed_1

Genes (32): ALDH7A1, ANPEP, ASAH1, ATP6V1H, CAT, CHIT1, CTRB1, CYB5A, DNM1, EIF3E, EIF3I, FBL, FTH1, GNB1, HNRNPH1, NACA, NIPBL, OCIAD1, PABPC1, PEBP1, PSMA1, RAB18, RBP1, RPL14, RPL36, RPL4, RPL5, RPL7, SOD2, SRPRA, UBASH3A, ZCRB1
Column: 13071_2015_Article_1016.pdf-8-RPL31

Paper: PMC4539710
